Paper: PMC7235052
Source: Rummagene, which extracts columns of genes from supplementary tables. Genes are given as human symbols even where the study used another organism, and not in the table's order.

Column: 12249_2020_Article_1668.nxml--Formulation; 12249_2020_Article_1668.nxml--Exp_runs; 12249_2020_Article_1668.nxml--Formulation_runs
Caption: obtained for initially prepared liquid liposomal formulation (LLF) prior to spray drying (see Table **VI**)  Particle Properties of Liquid Liposome Formulation (LLF) vs Hydrated Spray-Dried Proliposome (HSDP) Encapsulating Rosemary Polyphenols (Nonrandomized Central Composite Design)LLFF1F2F3F4F5F6F7F8F9F10F11F12F13F14F15F16F17
Genes (10): ATP5PF, F10, F11, F12, F2, F3, F5, F7, F8, F9
